Paper: PMC12186250 (part 2 of 4)
Gene lists read by software from the paper's tables and supplementary files (Rummagene). Names were converted to human gene symbols, whatever the organism studied; row order is not kept.

Column: NIHMS2085662-supplement-4.xlsx-ATAC_H3K4me1_overlap_peaks-Nearest_Ensembl
Genes (1277): RGMB KLHL29 NPVF P2RY14 MED17 LRFN5 SLC16A12 RHOU ZIC1 NEDD1 FGFR1 HAPLN1 SH3GLB1 SERINC3 MAB21L2 GPHN MGAT5 GJA1 RAI14 KDR REXO2 MCM9 MACROD2 DORIP1 BCHE USP2 TMEM135 PPIB SPRED2 CPQ RGS7BP HES1 CDH2 ASB6 FAM170A METTL4 NYNRIN RPL15 CLEC16A GBP1 CEP128 SMYD3 PCDH7 MB21D2 NKX2-6 HABP2 OR6Q1 PRDM5 HSPA12B KCTD12 LYZL1 UFM1 CDHR3 LAMA1 NOX4 FAM241A C7orf78 HEMK2 NCALD TECRL MYO1E ARG1 DTNA NFIB APCDD1 CDH6 PTK2 MTMR12 TXLNB HUNK ASAP2 CCDC149 TENM1 SHB FBXO15 OVCH1 EEF1A1 CCNY CPAP DDX18 DHX32 C1orf21 HCCS FIGN SEL1L TMEM167A LRIG3 FAM114A2 NXPH1 SP4 RPL26L1 CRHBP RALA IRX1 SLX4IP MUC6 SELENOT ZP4 MS4A5 WWOX CHMP1B ZFPM2 DUSP16 STATH LCA5 SYDE2 MAML1 DERA FHIT SPMIP3 TEX13C ZIC3 COL25A1 PLCL2 MEI4 EEA1 MDH1 ANO4 LAMC1 MMP16 RBIS CENPC PGM1 PKHD1 GATA6 WWP1 SCN2A CNIH3 MRAP2 ZNF182 CAMK2D ADGRG6 ANO1 BCL2L14 GNPNAT1 RHBG ANKRD30A PRG3 PPP1R8 ZC3H12A CHST9 UBE2W PPARGC1A MACIR POU2F1 GBE1 CD200R1L NAALADL2 NIBAN1 UTRN LNPK WAC CDH18 GRID2 PTPRD APLNR CCDC33 TCF12 PDE8B TMEM150C LDB2 PNPLA1 PCDH10 COL22A1 SLC24A4 P2RY1 YWHAB ETNK1 PLXNC1 SAMD5 ARHGAP42 XIRP2 COP1 ARHGAP18 STN1 SH3TC2 LAPTM5 FKBPL ATP6V0A1 JCAD MITF AKAP6 SOX6 PTX3 CSTPP1 TSPAN18 SPP2 MECOM CARMIL1 STPG4 MYOM2 CADPS2 CTTNBP2NL CD47 VCAM1 YTHDC2 BACH1 ACTL7B RASSF10 ZFHX3 BIRC3 SCHIP1 SBSPON SLC7A11 DYRK1A PTGIS SLC46A3 TRIB1 NOG FBXL7 ZFP57 ACSL6 TNFSF11 KCNC4 PPP1R3C NRXN3 DNAJC10 PABPC4L STK24 LRRN1 RAF1 ADAM12 CLEC2L C7orf33 POU2AF2 RORA DCBLD2 DNER USP13 GMCL1 PROK1 BHLHE41 CNOT12 STOX2 SMAD4 TAL2 DOCK4 SLC14A2 SLC22A1 PAGE1 ADAM9 GREM2 PSMD5 ESD RARB CYP26B1 DYNC1I1 NBAS FMNL2 CLSTN1 INVS ARHGAP22 KHDRBS3 SLITRK6 ARMC3 IFT74 SINHCAF GPR22 ATXN7 DDX10 VWDE CGA DIPK1A INTU BRF2 ZNF281 NRSN1 MRTFB IFT57 POM121L12 NCOA2 ESRRG NR2F2 FBXL17 NECTIN3 KIRREL1 SHTN1 CDH8 FGF13 LCLAT1 GFRA1 CCDC191 GALNTL6 ATP6V1H TXNDC8 TRPS1 RABGAP1L PDLIM1 FAM181B BMP10 SLCO3A1 SATB2 GNRH2 COL6A3 DHX36 CWF19L2 RAP1B PTN FGGY LUZP2 GUCY1A2 FGD6 ENPP2 MSR1 STX18 PPCDC MINAR2 DSC1 LGSN SOX5 FGF6 PIK3C2A PIK3C3 SPSB1 C1orf226 EFNA5 CACNG1 SCRG1 SDCBP GMDS EEF1E1 MBL2 MMADHC PRICKLE1 PRR5-ARHGAP8 PON2 RAD23B COG3 FRMD4A UPK1B ANO6 FOXJ2 MYRFL B3GALT1 ANK1 SPPL3 GABPA CLDN22 NLGN1 PPP4R3C ANO10 TPH2 GPATCH2 OSBPL6 HS3ST5 CACNB4 SMIM32 ELMO1 MLIP AJAP1 KANK1 NENF ITSN1 CHST8 AK5 HIP1 SACK1B STK39 NNMT HSF2 CYP26A1 CTNNA2 TKTL2 ETFBKMT HPDL FNDC3B AIMP1 ANXA10 ARHGAP32 NTRK2 PDE9A FILIP1L TMTC1 CDK20 VTA1 LY96 RFPL4B PPP6R2 SLC19A3 SORT1 CHML PDE1A DCTN6 FOXN3 KRT8 RHPN2 SH3GL2 PLA2R1 SYNPO2L RHOB NFKBIZ GLDC LHFPL2 SPATA9 HS6ST1 NUP35 SLC16A2 BICD1 ROBO2 PDP1 AGFG1 INHBA DNAH5 VPS13C EPC2 ST18 LIF AP1S3 GOLGA7 JPH1 ISM2 TAS2R1 APELA MYPN NDST4 TACC1 RNASE9 ATOH1 ALOX15B RBPMS MRGPRX1 SLC1A3 PREP TTN MAN2A1 VAV3 MRPL1 GXYLT1 C14orf180 USP54 SND1 MAPK10 SOCS5 ASH2L AKR1E2 CLK4 CELF2 IGSF11 LRP2 TNFRSF21 CCN6 WDSUB1 RAPGEF6 GALC OSTF1 NMUR2 SMOC2 DLC1 TENM2 RFC3 SPHKAP USP25 SCN8A GABRB2 R3HCC1L FAM3C ETV1 ZNF808 RND3 APOBEC4 TMEM178B WDR17 ERAP1 HDAC9 DMD SLC39A10 TBC1D1 ACYP2 CNKSR3 MME MAP3K4 KAT14 PALM2AKAP2 RDX PALLD JAK2 TNN SMAD7 VWC2 NHLRC3 TMEM200C DUSP6 SLC5A8 EHF KEL KLF5 SFXN5 MTTP UQCRFS1 GCNT1 EEPD1 TRABD2A TLK1 PCMTD1 KLF4 NPL TMPRSS11A LYPD1 PDE8A EXOC6B LAMB4 TTR RELN MTUS2 GYPA PDE11A PLD1 SLC37A3 CDK6 HEXB LIX1 RYR2 GBA3 SSTR4 SESN3 MBP CGGBP1 MCF2 DHRS3 CCDC125 HYDIN SLC25A36 ST8SIA2 NUDT9 RGS1 CRYGN PBX1 XYLT1 BOD1L2 PAPSS1 GSG1 INSC ERAP2 INPP4B ELAPOR2 NPPB WWC2 SLC2A14 ACSS3 FMN2 CNTN5 ZFAND3 SPATS2L RALB DPH3 SNX16 STK33 DDX47 ZHX2 PTPRM HHAT SYNPO2 LSR PWWP2A KIF4B SLC46A2 HK2 EDIL3 SLC22A2 KCNMA1 SFRP5 WDR64 ZBTB16 PLCE1 PLK2 SETX ZC3HC1 TEAD1 PTPN14 LITAF CDH5 ISX ALX1 PHOX2B APP PDCD6IP MAP3K7 GOT2 WDR72 LDHB NELL1 TPBGL CHODL GYPC EPB41L1 SH3D19 DCLK2 EGFLAM NEK7 ARB2A KSR1 ZNF407 PHF3 IFT88 ZCCHC2 OTOR PALS2 SORBS1 IGFBP3 NRXN1 PCDH18 ZNF277 GPD2 ARMC2 DYNC2H1 DGKH FAM180A COL14A1 CCSER1 STXBP6 ADAM19 ACADM HEG1 MEF2D MGST2 FAM107B ADRA1D LIN7A ITGA8 XKR9 TTC29 PLAT C11orf87 HTR1A SUCLG1 ARID1B RAPGEF4 ID4 P2RX3 EXT1 SLC2A9 STK3 ROBO1 MTNR1A CNTN4 DLX6 UCN3 CCDC81 RALYL TRIM9 TMEM45A POU4F1 LRMDA SMARCA1 PPM1H TBX5 PDE4D ZWINT AGK GZMA SYT1 SEPTIN11 KLHL32 QPCT LEAP2 SLC4A3 L3MBTL3 DPP4 TENT5A EPB41L3 LRRC55 CDC42EP5 FSTL5 LRRC4C MBD4 SETD2 SOX11 SMPX SOCS6 SLC48A1 TSHZ3 GABRG1 MYO1B TRAF3IP2 IL1RAPL2 LRRTM4 COL4A6 EFEMP1 MTR SERTM2 VANGL2 AIG1 CBLB LYST RASAL2 NDUFS4 KCNH1 FOXP1 PRELID2 STRA8 FBXO33 LCORL FAT1 LHFPL6 ARL8B BARHL1 PIRT SPATA13 OBI1 NCK2 CXCR6 KPNA3 NTM QTMAN RNF182 STPG2 SMCO4 SLC16A9 CWC22 FANCF FGFR2 NTF3 FOXI2 BANK1 LMTK2 ANKRD50 IL13RA2 APOA2 SPMIP2 RASGEF1B GNG12 STMND1 CAPZA3 TLCD4 RAB12 KCNJ11 SLC38A11 PRORP SLC15A5 RIT2 NDFIP1 LMNB1 GPR45 HMBOX1 IL15 EMILIN2 ANAPC10 SMIM3 DHFR2 CALD1 PGBD5 UST AKNAD1 DPP10 TMEM47 EIF3E IRAK3 RTRAF HIVEP2 CRISPLD1 CSN3 CYSLTR1 ATP6V0D2 PLCL1 STARD3NL ATG10 CERKL PLCH1 LYZ COMMD7 KCNIP4 ANKRD17 FRMD4B ERBB4 SLAMF1 TBXAS1 COL1A2 ZBBX ZNF367 HSPG2 SERPINB5 NCKAP1 ARL4C ADAMTSL4 ST3GAL5 TTC8 TRIM42 SDC1 FIBIN RDH14 SPATA6 IER5L TMTC2 LSM8 HTR3C MYLK MAPK4 SDHAF3 LRIG1 BMPER ACTN4 RNF19A FHAD1 NRP2 HYAL4 CSTF2T SIPA1L3 FOXC1 POPDC2 SLC25A28 CDK19 EXOC8 OR51E1 NMBR MGMT GRB14 NCOA3 KCNH4 TNS1 IQGAP2 RPRM GDAP2 AEBP2 FZD4 ABCB11 LRTM2 SREK1IP1 NBEA ACTBL2 XPO1 ST6GAL2 TMC1 ACTR3B POMP KCNAB1 PSME4 ADGRL4 RAP2B DIRAS3 TBX18 MFSD1 UCK2 SEMA5B PRTG GCA TERB2 ESR1 HPCAL4 GJB7 KCNE4 ECRG4 TES WNK1 ZNF703 NEMP2 FEZ1 BCAT1 TM9SF2 NFASC GALNT7 TCF4 UGT2B10 MAGEB17 NAB1 HNMT C10orf105 SLC35F5 MAT2B OCLN KRTAP19-8 LAMB1 CDH7 CHAC2 TNIP3 RBM47 LEPR CRIPTO3 APOB LINGO2 CDH9 CNTN6 FOXF1 GMPR SREBF1 FABP6 NID2 SLC35F4 AUTS2 FAM171B CAPZA2 TYRP1 ARHGEF9 TFPI SETBP1 ERICH3 TNIK CREM EGLN3 CDCP2 CRB1 ST6GALNAC5 SYBU PLXDC2 GTF2IRD1 TK2 ACSL3 CWC27 FGF2 KDM2B ACSL1 C2orf80 CRABP1 PDK1 ERVFRD-1 PRKCH MLANA HOXA1 DEPDC1B DDX50 HTR1E TMEM212 DENND2A GAPVD1 ZNF385B B3GLCT CYRIA LIMS2 MED13L ZAR1L ATP5MC3 GLRA1 ETNPPL NKAIN2 PCED1B ITGB1 OR6M1 MYC WNT2 TMTC3 CCDC42 METTL24 VGLL4 SLN BECN2 NYAP2 ALCAM SLC38A1 CPA6 NRG1 UGT2A3 TTLL2 LBR FBXL4 KBTBD8 RBMS3 GATA4 NCAM1 SYNJ2 GNAI1 NUAK2 NMNAT3 OTOL1 PLPP3 GDNF POP5 FZD5 GAB2 RAPGEF2 CEBPD SSH2 AP3B1 TRANK1 NRG3 CDK14 PRKD1 DCUN1D1 PON1 TNFRSF19 URAD KCNV1 MGAT4C GADL1 SDSL FAT3 ARHGAP21 RBFOX1 TMEM106B ASB17 RSRP1 KCNK9 PPP1R12B ST8SIA1 TIAM2 PRMT6 GLIPR2 FAM171A1 SC5D FGFBP3 MRPL55 CACNB2 BMP2 ADGRG7 PHLDA1 ATP6V0A4 NLRP3 SLC35F2 GRIP2 MAG SP3 THSD7B BATF2 C11orf58 BNC2 EPHA4 ASAP1 TP63 CYSTM1 ANK3 VASH2 STAU2 PLOD2 MAPRE2 HCN1 DCTD TSHB DPH6 SLIT2 CSMD1 SLC35F6 ACO1 HIVEP3 PPP2R3A CTTNBP2 IGF2BP3 LRP1B LIN9 CCDC179 CLEC14A LUM NSMAF KIF21A RANBP3 GRM3 KIT LIFR PPP4R3A STAT1 PRMT2IP SH2D4B CAVIN2 KCMF1 ERMN COL23A1 SVIL FNTA PTAFR TP53AIP1 VAC14 PLCB4 H3-5 DCC DNAJB6 TCAIM ZBTB10 FBN2 SLC24A2 VAMP3 FAM234A FABP5 TUSC1 CAMK2G KCTD8 BRS3 IGFALS RIOK1 DAAM1 APBA2 KITLG XPNPEP1 SNCAIP MYO10 KIAA1217 UBAC2 CDCA7L SORCS1 OVGP1 PTPN23 RBM20 CLDN1 TGIF1 LBH COX7B2 TBC1D2 C1QL3 RFK PRKAR2B MRPL3 ITPR2 ANGPT1 KIAA1549 ADGRA3 SLC44A1 DOCK9 LRRC70 SELE TENM3 CD36 SLC6A15 FBXO38 PLD5 CNOT10 NEDD4L TBK1 ATP2B4 FRMD6 ADAMTS18 TSHZ2 CEP78 ST7 DCP2 AREG LNX1 ECT2 SPART BRINP1 ADAMTS3 IL2RA FRZB NGF NR3C2 KPNA1 HECW2 SLC35F3 DRAM1 FOXN2 DNAH11 DAPK1 GPC4 SST KCNK1 SULT1B1 SCN5A FAM110C COX4I2 CLSTN2 PTPRT HDGFL1 PPFIA2 SLC8A1 PRR16 ATP13A4 RPL10L B4GALNT3 CNN3 YY1 SLC7A8 SLC5A7 ROR1 SORL1 CST7 RPA3 CREBRF GALNT5 ADCY8 PHF8 ADAMTS17 LHX5 TOMM6 CXXC4 PSMB5 LRRCC1 LRRC3B B3GNT2 NPAP1 CP JMJD1C CCBE1 ZBTB49 CALB2 THOC1 IGF1 DHTKD1 KCNH7 IVNS1ABP EXPH5 ADGRL3 MTNR1B IMPG1 MAST4 DIPK2A SLITRK1 EPS8L3 STK26 GUCY1A1 GPAM GPR171 TAS2R16 B3GALNT1 LMO7 PGS1 TFAM RBM25 ZNF592 HHIPL2 RAP2A WDR70 SLC3A2 MYO16 EDAR HMGB2 VEPH1 TMEM132D DLG2 CCDC3 ATRNL1 TNFAIP8 BTBD3 TM4SF5 NELL2 SH2B3 SRPK1 CSNK1G3 PCSK1 OMA1 MOXD1 SMNDC1 FLNB SLC16A7 TRABD2B AKAP13 TNS3 SEMA3A PKP2 PDHA2 DHFR KCNJ3 KCNE1 RCOR1 COLEC12 KIF26B GHR F11 LGR5 CLCN3 CCL16 CCL20 MAPRE3 SLC4A4 AADAT MDGA2 MRPL45 CENPU PLEKHA5 ADGRB3 MYLIP TRIM44 BPNT2 CTAGE1 FSHR FGF18 SLC5A12 SMARCA2 LRRC30 GRIA3 MED30 MKRN2OS TMEM117 UFL1 MTHFD2L SH3RF1 GC MAML3 ADAMTS12 RPS6KC1 GIMD1 MAP4 TMEM120A ANXA1 OSBPL9 RSU1 RHOBTB3 PMVK SESN1 ANO3 BZW2 MARCHF11 PID1

Column: NIHMS2085662-supplement-4.xlsx-ATAC_H3K4me1_overlap_peaks-Gene_Name
Genes (1270): PTPRD CYSLTR1 RANBP3 YY1 PDE8B BCL2L14 KBTBD8 LRRC4C TBX18 TBXAS1 GUCY1A1 LUM GJB7 PRKCH PLCE1 JMJD1C BNC2 APOB FHIT GHR SDSL INHBA SLC14A2 MED30 ATRNL1 USP2 APELA SLC44A1 TFPI CXCR6 HCN1 RAPGEF6 NBAS CP TKTL2 PTGIS CNTN4 RALB SCN5A TOMM6 RGS7BP ATG10 USP13 HHAT DDX50 RBIS COX4I2 AEBP2 NSMAF HABP2 PHLDA1 EFEMP1 FRZB TBC1D1 STK3 OMA1 ZNF407 TMEM120A NKAIN3 XIRP2 SP3 ECRG4 CCDC3 MED13L WWP1 RGMB MRGPRX1 PRDM5 SEL1L PRR5-ARHGAP8 BRF2 ADGRG6 PPARGC1A POU4F1 ST8SIA2 C11orf58 SREBF1 NCK2 ROBO2 KITLG UBE2W SACK1B TMEM45A NOX4 LRMDA HMBOX1 VPS13C PRMT6 KPNA3 RFK CST7 ZFAND3 LYZL1 ARHGAP18 SPATS2L TAS2R1 SLIT2 KCTD8 EMILIN2 PIRT RYR2 FGF18 HYAL4 OR6Q1 MYOM2 ENPP2 SPATA9 LRRC70 IGFBP3 SH2B3 ADGRL4 RPL15 ADGRG7 LAMB4 TACC1 CGA RAP2B PPIB BMP10 XKR9 LRRTM4 KDR LDB2 SSH2 FLNB SLC35F3 RALA SEMA5B SLN PRKAR2B GPD2 SH3GL2 TSHZ3 COL23A1 PRICKLE1 EGLN3 NRG3 LCLAT1 RBM20 MRPL45 RAP1B TMTC3 INPP4B GDAP2 PPP6R2 SLC4A3 HMGB2 ZNF277 JCAD CD47 DNAJC10 MTR MAB21L2 ADRA1D SLC7A8 STXBP6 CSTPP1 TTC8 MOXD1 GJA1 SPHKAP CD200R1L IL13RA2 GLRA1 NMUR2 KRTAP19-8 INSC TNFRSF21 NFASC FBXO38 NMBR RHOU LAMC1 CALB2 RFPL4B EHF MAML3 SORL1 MS4A5 BCAT1 MTHFD2L TMEM200C FAT1 ACSL1 WDR70 MYLK SSTR4 STOX2 TTC29 CLDN1 FGF6 CBLB KCNAB1 GRB14 ST6GAL2 TMEM150C C1orf21 LHFPL2 SLITRK1 TRIM42 LRP2 TBK1 COX7B2 SORT1 NHLRC3 CNOT12 PLCH1 CHML PRORP C11orf87 EGFLAM KLHL32 GRM3 UQCRFS1 TRPS1 AK5 STRA8 PDLIM1 ELAPOR2 COL1A2 NUAK2 AP3B1 GALNT5 RHPN2 APOBEC4 TNIP3 COLEC12 CDK6 TM4SF5 SLC8A1 UCN3 ZAR1L LMO7 NCOA3 DNAH5 FHAD1 FRMD4B ST8SIA1 LDHB AUTS2 STPG2 DPH3 MDGA2 MAGEB17 CDH2 EPS8L3 ANKRD50 KIAA1549 DNAH11 LRIG1 CLSTN2 DYNC1I1 COL25A1 FOXN3 MYO10 ZP4 PNPLA1 PCDH10 HECW2 SERTM2 THOC1 SPATA13 RELN TSHZ2 PCSK1 VAC14 TGIF1 UFL1 CCSER1 SLC38A1 TAL2 POMP ANK1 WWOX SLC25A36 GALNT13 NTM NRSN1 SMYD3 TSHB F11 ADAMTS18 ZNF808 MTNR1B LMTK2 RHOBTB3 PPP4R3A ANXA1 NGF SLC24A4 SELENOT FGFBP3 ITPR2 GXYLT1 CENPU SERINC3 HSPG2 LAMA1 SETBP1 ZWINT QTMAN ID4 FKBPL CLK4 CXXC4 SLC4A4 ATP13A4 GABRB2 NAALADL2 CNTN5 FGD6 MSR1 AKNAD1 RIT2 KCNV1 PON1 SLC35F2 DHX32 PRMT2IP LEAP2 CTTNBP2 SLAMF1 SLC46A2 IL2RA FGF13 RHOB GNRH2 AP1S3 ISX HHIPL2 SESN1 LIX1 LIF SLC3A2 OCLN ANKRD30A ASAP2 STK39 RCOR1 MTTP DDX18 MAST4 CAPZA3 SMOC2 SLC35F5 RAPGEF4 ZBTB16 FOXF1 BTBD3 PLXNC1 C7orf33 MGST2 CDCP2 FABP5 CNIH3 SH3TC2 CDH8 LBH SREK1IP1 NFIB DHFR CLEC2L ATXN7 ZIC3 ADAM9 CRB1 LGSN PLXDC2 SLC22A2 NXPH1 MLIP GBA3 FOXP1 DYNC2H1 GADL1 TTR ADAMTSL4 HPCAL4 NRXN3 BCHE PIK3C3 MAT2B CARMIL1 PPFIA2 COL14A1 NPPB PGM1 DCTD RBM25 IGSF11 LBR ZNF182 ACSL3 SPMIP2 SLC35F4 TMEM117 SLC16A7 MKRN2OS ATP6V0A4 PDK1 APLNR CDH18 NFKBIZ AIG1 NDFIP1 COP1 CDH9 AGFG1 BARHL1 ITGA8 ACADM LHX5 APOA2 CDC42EP5 EXT1 DPP10 ACTL7B CCDC33 CREM ACO1 ESRRG ADAM19 ARMC3 ROBO1 POP5 CWC27 CDC14C CAPZA2 TRAF3IP2 OSBPL9 SLC1A3 SNX16 TP63 C1orf226 VANGL2 TMEM178B CCBE1 TEAD1 CDK14 MRAP2 MECOM ELMO1 GPR45 GALC B3GLCT CDK19 ETNPPL ROR1 HTR1A GATA6 DPP4 SORCS1 COL22A1 PDE4D ITSN1 ANO6 MAPRE3 NTF3 SLC2A14 CCL20 MTMR12 POM121L12 SCN8A SC5D AKAP6 CYP26B1 CNTN6 MUC6 TENT5A RNASE9 KSR1 ERICH3 GABRG1 CCNY STK24 TES EPC2 GNG12 PGBD5 MTNR1A TNS1 ASAP1 LIFR PBX1 SULT1B1 SPATA6 UGT2B10 ADCY8 ZNF367 DCLK2 TCF12 NYAP2 CALD1 KRT8 GCNT1 GZMA NPVF PDE8A KLF4 CWC22 NTRK2 TLCD4 TAS2R16 RORA CNOT10 RARB MTUS2 SYBU FAM181B ETFBKMT XYLT1 LCA5 SLC39A10 RPL10L NID2 GALNT7 SATB2 GPHN FBXL7 PREP MRPL1 SLC5A8 TNFRSF19 ACSS3 SYNPO2 RHBG ADAM12 CLEC16A NEDD4L RASGEF1B HIVEP3 NBEA BIRC3 SNCAIP CEBPD RAI14 EEPD1 ARMC2 GC ATOH1 HAPLN1 HDAC9 NEMP2 DPH6 PKP2 ARG1 FRMD4A ARHGAP32 POU2F1 TCAIM GPATCH2 PRG3 BPNT2 WNT2 HIVEP2 MMADHC TNFAIP8 EEF1E1 HSF2 PRELID2 INVS GUCY1A2 PLA2R1 ARB2A MRPL3 HDGFL1 NAB1 AIMP1 ST6GALNAC5 C1QL3 HUNK DOCK9 HTR3C ZNF592 IGFALS MAP4 TNN ITGB1 P2RY1 SLC22A1 PHF8 GDNF FSHR TMEM106B GRIP2 GYPA CACNB4 CDHR3 DMD PLCB4 STPG4 KCNH7 PDP1 SAMD5 PLAT OVGP1 P2RX3 DENND2A XPO1 SLC19A3 SETD2 LMNB1 HS3ST5 MYO16 VWC2 SLC38A11 LCORL KDM2B TRANK1 HPDL MACROD2 WNK1 SCHIP1 NCKAP1 TENM2 ERVFRD-1 RBM47 LHFPL6 ARID1B ERBB4 ESR1 SYNJ2 PTN TMPRSS11A IMPG1 ALOX15B CADPS2 NEK7 CAVIN2 COG3 PHOX2B TLK1 FBXL4 SPART SHTN1 SMIM3 FOXJ2 PCED1B RAPGEF2 EXPH5 FNDC3B DHRS3 STX18 FAM171B SPSB1 CRYGN KCNMA1 TTLL2 GFRA1 MEF2D KCNE1 RALYL LSR CENPC R3HCC1L APP FBXO15 KIT SCRG1 PLPP3 EFNA5 KCNK9 JAK2 TK2 DRAM1 SMARCA1 PKHD1 KCNC4 RGS1 DNAJB6 PWWP2A SYNPO2L PTX3 DOCK4 OTOR IRX1 QPCT CLEC14A ETNK1 FIBIN UGT2A3 SPP2 MAPK10 KCNIP4 DDX10 TERB2 RPL26L1 KCNJ11 NKX2-6 LRRC30 VWDE GYPC SELE LY96 CTTNBP2NL WDR64 ABCB11 FAT3 MDH1 AADAT URAD PLD5 PSMD5 TMEM212 LEPR GBE1 ADAMTS12 UST MBL2 SOX11 NPAP1 ANGPT1 ZBTB49 FAM234A CPAP TRIM44 LIMS2 JPH1 TXNDC8 CHST9 BECN2 ZHX2 FGFR1 PLCL1 BHLHE41 OSTF1 MYLIP LRFN5 PROK1 GCA CREBRF KIF26B ANXA10 SMNDC1 DIPK1A KCNK1 ESD FNTA SLC16A2 SLC7A11 DCBLD2 REXO2 NLRP3 ANK3 MAG PGS1 IFT57 SLC37A3 GTF2IRD1 GMPR PPP1R8 ANAPC10 SMARCA2 TECRL TMTC1 CHODL SPRED2 MCM9 UTRN NENF CYP26A1 GOLGA7 MAPRE2 DTNA NLGN1 PABPC4L ASB6 FAM114A2 PIK3C2A ALCAM KCNE4 APBA2 FANCF SOX5 BRINP1 DHX36 GABPA CHMP1B AKR1E2 FBXL17 FGFR2 CAMK2D PAPSS1 PDE9A CEP78 GBP1 FOXC1 CNKSR3 SLC48A1 STARD3NL GRID2 ADGRA3 CYRIA TPBGL ATP6V1H BICD1 HEG1 CDH5 FBXO33 STK26 TEX13C CSTF2T KCNH4 COL6A3 BRS3 IFT88 RBMS3 ARHGAP42 DHTKD1 GIMD1 EXOC8 ADAMTS17 ARL8B SDCBP ATP6V0D2 KAT14 ZCCHC2 SLITRK6 PSMB5 MMP16 IL1RAPL2 OBI1 KCMF1 RPRM TSPAN18 BANK1 HNMT CPA6 GAB2 PPP1R12B PRR16 SP4 TNIK DLC1 ARHGEF9 NEDD1 LIN7A DIPK2A SVIL ZFHX3 CD36 B3GALNT1 GOT2 SYT1 CTNNA2 SINHCAF CSMD1 GMDS TPH2 POPDC2 TNS3 TM9SF2 TMEM47 TMEM135 NRG1 RDH14 RASAL2 CSNK1G3 NRP2 GSG1 FIGN MB21D2 MME ANO3 CCDC191 SLC25A28 PTPN14 YWHAB AKAP13 SLC6A15 C10orf105 LINGO2 NMNAT3 NELL1 NCAM1 SETX PID1 B3GALT1 WDR72 NRXN1 EPB41L1 USP54 FGGY PPCDC CRIPTO3 KCTD12 VCAM1 PRTG PMVK ASH2L NPL SMAD4 FZD4 POU2AF2 RAD23B ARL4C VGLL4 CCDC81 P2RY14 ZBTB10 RFC3 CDK20 GNAI1 SFRP5 ACSL6 THSD7B FSTL5 SH2D4B RPS6KC1 NIBAN1 SLC35F6 TXLNB DUSP6 DCUN1D1 IVNS1ABP MLANA ZNF703 EPHA4 KANK1 METTL24 RBPMS PHF3 DCC FAM180A MFSD1 MYPN VTA1 PTPRM CERKL LNX1 TYRP1 MCF2 RIOK1 LRRN1 MAML1 SERPINB5 STN1 SEMA3A HOXA1 KIF21A PAGE1 UBAC2 GATA4 BOD1L2 STATH MYC METTL4 ZNF385B WDSUB1 BMPER ACYP2 ZFPM2 SDHAF3 PCDH18 ATP5MC3 TP53AIP1 LYPD1 SH3GLB1 FAM3C C14orf180 ZIC1 RABGAP1L STK33 HSPA12B H3-5 TMEM132D MGAT4C LAMB1 NYNRIN NR3C2 IQGAP2 DLG2 SLC24A2 RSRP1 ERMN SOCS5 CCN6 SOCS6 LRRC55 CLSTN1 PLOD2 STMND1 DYRK1A LRRC3B UFM1 MYO1E NECTIN3 UCK2 DAAM1 MRTFB GPC4 FAM241A PPM1H SMCO4 ASB17 SESN3 ANO1 FOXI2 XPNPEP1 SORBS1 SDC1 VEPH1 RPA3 VAV3 NDST4 PSME4 EDIL3 LRIG3 RAB12 MGAT5 SLC15A5 OSBPL6 PON2 SND1 RAP2A SLC46A3 DDX47 RND3 SLC5A7 PLEKHA5 KIF4B SFXN5 FEZ1 SYDE2 PTAFR MBD4 TMEM167A TRIM9 RTRAF AJAP1 CCDC179 DORIP1 FOXN2 TCF4 HYDIN B3GNT2 KIAA1217 CNN3 HEXB IFT74 SLC16A9 PTPN23 NOG ST3GAL5 KCNJ3 MAN2A1 CYSTM1 ECT2 CDH7 FAM110C FRMD6 RNF182 ATP2B4 FAM171A1 GPAM KHDRBS3 PALM2AKAP2 SPPL3 RAF1 ADGRL3 CCDC125 HS6ST1 SLCO3A1 MEI4 PALLD KCNH1 ALX1 TRIB1 PTK2 TTN KLHL29 TBX5 CHAC2 KEL SBSPON TUSC1 NUDT9 ST18 KIRREL1 NDUFS4 MAP3K7 ANO10 APCDD1 TMC1 CSN3 KLF5 CRABP1 EIF3E VAMP3 YTHDC2 L3MBTL3 DCTN6 MYO1B DHFR2 CELF2 NNMT LITAF TRABD2B STAU2 ACTN4 IGF2BP3 PTPRT CCDC42 EPB41L3 TIAM2 MINAR2 GREM2 PPP4R3C TBC1D2 PLD1 LGR5 ADGRB3 SLC16A12 ETV1 TNFSF11 MAP3K4 CHST8 PPP2R3A FZD5 LRTM2 BATF2 OR6M1 ADAMTS3 B4GALNT3 DERA HEMK2 MGMT DCP2 SCN2A MBP ERAP2 SRPK1 CRHBP NCALD IL15 DIRAS3 LNPK BZW2 ANO4 SLC2A9 DUSP16 FMNL2 MED17 DSC1 CGGBP1 ZNF281 SST PCDH7 SOX6 GRIA3 CCL16 LYZ TENM3 NUP35 EEA1 DNER DLX6 RASSF10 MYRFL FMN2 KPNA1 ERAP1 RNF19A HES1 WAC BMP2 DAPK1 SLX4IP ZC3HC1 GPR22 PLK2 MACIR HCCS PDHA2 LRP1B ZBBX PPP1R3C CACNB2 TFAM HK2 DEPDC1B USP25 EEF1A1 GMCL1 FABP6 CEP128 EXOC6B PRKD1 GALNTL6 SIPA1L3 CTAGE1 CLCN3 RDX PDCD6IP HIP1 LAPTM5 LSM8 SH3RF1 GNPNAT1 HTR1E VASH2 LYST ARHGAP21 STAT1 OTOL1 WWC2 LIN9 IER5L TENM1 SUCLG1 MAPK4 NKAIN2 ARHGAP22 FAM107B LRRCC1 TRABD2A RBFOX1 CLDN22 CDH6 SLC5A12 SPMIP3 PCMTD1 EDAR CPQ ACTBL2 INTU NCOA2 OR51E1 CCDC7 CAMK2G CACNG1 FBN2 MITF SHB FGF2 TMTC2 SH3D19 WDR17 IGF1 MRPL55 CRISPLD1 CWF19L2 SMAD7 CCDC149 ANKRD17 GAPVD1 ZFP57 COMMD7 PDE1A NELL2 ACTR3B AREG RSU1 GLDC LUZP2 COL4A6 OVCH1 GLIPR2 CDCA7L PDE11A SMPX ISM2 UPK1B FILIP1L NR2F2 C2orf80 FAM170A AGK GPR171 DGKH

Column: NIHMS2085662-supplement-5.xlsx-Table_S5A-Nearest_Ensembl
Genes (1337): PPIB BOD1L2 TRIM42 DNER ECRG4 XIRP2 RP1 FBXO33 RAPGEF2 PLEKHG1 SOX11 NMBR IDH1 YWHAB TNFRSF21 MAP3K7 KAT14 FAM3C C7orf33 GPC4 NTF3 POM121L12 TNFRSF19 SLC46A2 ADGRL4 TPO NFKBIZ LRRC3B ARG1 TMEM120A SPP2 TNIP1 MAB21L2 STX18 ARID1B NPPB HACE1 GSG1 ISM2 ST8SIA2 CGA RBM47 GHR HOXA1 DKK2 CACNG1 RASSF10 SH3RF1 AKAP13 UTY ZP4 SYDE2 NEDD1 COLEC10 H3-5 SINHCAF LCA5 GPM6A ANO3 UGT2B4 EXOC6B COL1A2 ZBTB49 RABGAP1L SP4 CUL1 SMAD2 AMPD3 VAV3 LAMA3 ADAM9 FAM171A1 AKNAD1 CHAC2 FGD6 KCNQ5 CETN3 VGLL4 DHTKD1 HMGCLL1 ADGRL3 PRMT2IP SEMA3A ASCC3 NOL4 ZIC3 B3GLCT TNS3 AK5 SHOX2 STK3 GYPC DPP4 AKAP12 PITPNM2 MBL2 ZNF808 MED30 DPYS AIMP1 HTR1A RHPN2 DOCK4 PPP2R3A SORCS1 HPSE FZD5 FGGY LNPK MGAT5 POP5 ASAP2 IFNA2 PKN2 CDHR3 TNFSF10 SLC22A2 TTC23L ROBO2 DLX6 PTX3 SRPK2 EGFLAM SOX5 CCDC42 AHI1 DDX52 TEX50 VASH2 GPALPP1 C1orf21 OR2D2 GJA1 LUZP4 SST TNN RAP2B CAMK2G ACSL3 DCP2 RBMS3 AGFG1 ZBTB16 ATXN7 PTPRQ NYAP2 CCDC149 OSMR MAPK4 LRRC70 REG3G FUT9 SPMIP3 FOXF1 ARL6 STK24 CTSC FHAD1 ADGRA3 ROBO1 MLANA ADGRG7 GCNT1 DROSHA LGSN LLPH PAGE1 PRR16 SLC1A3 ZC3HC1 CHST8 MEI4 ACSL1 HK2 THEMIS GNRH2 LSR CAMK2D FOXP1 PTCHD4 CNKSR2 HEXB PAWR SPPL3 CCDC172 SBSPON MYH15 C18orf54 MMADHC HECW2 SNTG1 CDK19 SEMA5B SPANXN4 ISX UBE2E3 HS3ST5 PMVK DLG2 ACADM SP3 NANOS1 ATP5MC3 TMEM135 KDM2B UGT2B10 MSR1 CALD1 PPP1R12B AMDHD1 IMMP2L KLF5 RPL26L1 PROK1 OR6Q1 URAD ASH2L PALS2 GLDC DNAJB6 PDK1 BECN2 ADAMTS17 CHRM3 SHB METTL24 MAN1A1 ASAH1 VLDLR SULT1B1 TMEM178A LCLAT1 TNNI3K STXBP6 THOC1 GAPVD1 RGS21 FBXL7 HMBOX1 COL6A3 SH3GLB1 TANK GOLGA7 CAAP1 FGG FNDC3B GATA4 NKAIN3 HECA SLC5A12 KIAA1217 SLC38A11 LIFR MDGA2 ATP2B4 PRORP MYO1B KBTBD8 LMTK2 E2F7 RBIS ANO1 IRX1 AJAP1 GPR151 NFIB CLVS2 ATP6V0A4 MYPN TAB2 PDHA2 FGFR2 MITF LARP7 ZNF367 FOXC1 ZBTB18 CHODL FAM186A ADCY2 HYDIN CDH19 CALCRL RNASE9 MYLK NTRK2 RTKN2 IL1RAPL2 RYR2 CREBRF EXT1 CDH18 IRX2 PDLIM1 MUC6 TENT4A CYRIA KITLG SMIM20 MARCHF11 LINGO2 ANO6 PTN SORL1 MYOM2 C2orf80 DCBLD1 ATPSCKMT FSTL4 C11orf87 CDH12 JADE1 AFF2 ATRNL1 PICALM KHDRBS3 NLGN1 DDX18 PCMTD1 LRRTM4 REXO2 MBD4 PITX2 FGF18 SLIT2 LRRN1 FNTA SYBU TBC1D9 OXTR FMN2 JAK2 LY96 FAM114A2 SVIL TTC8 ETNPPL TNFAIP8 HTR1E DSC1 RAG2 LRFN5 TMEM106C MAT2B EPS8L3 NKAIN2 NRP2 MINDY4 GNAI1 BMP4 OTOR CDH5 DORIP1 ADAM22 STRA8 MED17 ANKRD30A EPCIP KEL ZIC1 EPHA4 ATP6V0A1 ADAMTS3 DNAH11 ANXA1 IL2RA KLHL1 FZD4 LIN9 NAALADL2 DHFR PDCD6IP ROR1 FAM234A RPL15 PPP1R3C DUSP6 OCLN UGGT2 AGK SATB2 MXD3 IFT74 CDK1 ST8SIA1 SPMIP2 PAPSS1 FGFR1 TMEM178B CELF2 IFT88 COMMD7 CNTN5 ARL4A FAM180A VRK2 FGF6 TSHZ2 INPP4B IL6R NCOA3 HIVEP3 SLC35F2 DCSTAMP GREM2 CXXC4 RHOBTB3 MRPL1 TCF4 SLC24A2 P2RY14 KCNIP4 TTN DDX53 LAMA1 CD14 RFC3 ART3 NID2 CHMP1B TIAM2 CTTNBP2NL VAC14 SFXN5 HEMK2 PLOD2 FBXL4 GABRG1 LYZL1 SHISA3 FYB1 HPCAL4 PPP1R12A DCTN6 CCL28 PTPN14 EMILIN2 TFPI SPRED2 FANCF CYLC2 PRKD1 FRMPD4 GPAT3 NELL2 PLCL2 MAP4 AKR1E2 LMNTD1 SNX16 TMEM117 GPAM DCC PRR5-ARHGAP8 POSTN RBM20 ADAMTS18 ADAMTSL4 SELENOF SH2B3 ASB18 KIRREL1 SNCAIP MAML3 TSHB CYSLTR1 HTR3C PHF3 LCORL NELL1 DNAH7 COL14A1 SRBD1 SFRP5 MED12L PLCE1 SLC5A7 ZIC4 CXCR6 RFPL4B TMEM68 NR2F2 SOCS5 SLC22A1 STOX2 CCBE1 LRMDA DYNC2H1 DNAJC10 COL4A1 ANKRD17 PDE8B COL9A1 PPARGC1A SRPK1 CSTF2T ESRRG FAM181B EPHA5 DCLK2 CP ST7 ATP6V1H PGCKA1 LDHB APOBEC4 SUCLG1 HABP2 RASAL2 HS6ST1 TFEC LMNB1 DIPK1A LUM INSYN2A NDFIP1 SLC16A7 DCAF12L1 PGM1 SYPL1 PLD1 CNTNAP5 LEPR SLC7A8 NAB1 TMTC2 FBXL17 IL15 CLCN3 MID1 FMNL2 APOB SLC25A28 PON1 ADCY10 ZDBF2 TMX4 EFEMP1 TMC1 THUMPD2 TMEM106B SLC35F4 GNG12 VWC2 PPP4R3C PHLDA1 IMPG1 EEF1E1 UQCRFS1 SMAD7 AREG TRIM9 RMND1 CSTPP1 PHF8 SYT16 MB21D2 DLEU7 UGT8 BICD1 SETX TECRL JCAD MSTN NCKAP1 GCSAML NEDD4L LBH PTPRR GPATCH2 STPG4 VPS13C GRIK2 FBN2 CNTN6 RPRM DSEL NAP1L2 DIPK2A EFNA5 MTR NOX4 TGFB3 KIF26B CSNK1G3 MAPK10 SESN1 KCTD3 RPS6KC1 ASB17 RSL24D1 SLC14A2 CD180 NOVA1 B4GALT6 MEF2D SLC38A1 ANKRD55 KCNE4 TNIK EEF1A1 CEP78 OSTF1 PPP6R2 CNKSR3 NPL MYO10 STK39 SSTR4 C7orf78 CDH8 CDH9 UBE2W PANX1 SETBP1 GADL1 ELAPOR2 FOXN3 PDE8A GRAMD1C B4GALNT3 HHIPL2 LBR POPDC2 ZBTB20 SPATS2L PLCL1 KIAA1549 TNIP3 NCOA2 APCDD1 PDP1 DNAH5 ETNK1 CTAGE1 ARMC3 SLC5A3 CSNK2A2 DERA PPFIBP1 CNTNAP2 DHRS3 PLPPR1 PRDM5 OTOL1 LRATD1 NRG1 AADAT C10orf105 GMPR SPATA6 POU4F1 TAL2 GXYLT1 CLEC2L LITAF TBXAS1 SYT4 SCN8A HOPX CACNB4 ARHGAP21 AGTR1 ELMO1 CD36 MRTFB IGF1 KPNA3 TET2 COX4I2 RORA GPR171 PRR20C CTTNBP2 NCAM1 JMJD1C SLITRK1 SMYD3 CSN3 AFG2A FGF20 TM4SF4 TRIB1 LIX1 ADAM12 KIT BCHE SLITRK6 BMP10 IGFALS BMPR1B SDHAF3 ATOH1 WDR72 APOA2 PCED1B PDE9A HMGB2 KRT8 NUAK2 C1QL3 AP1S3 PTHLH POLE4 MAPRE3 TRPM6 FEZ2 NR1H4 ARHGAP20 PLXNC1 RTN4 PGS1 GUCY1A1 TMEM215 EHF SIDT1 SESN3 TXK SH2D4B UQCC5 STATH BNC2 NRXN3 HCCS GRID2 GPR45 IZUMO3 PNPLA1 TEX13C SLC15A5 TCF12 GIMD1 LAMC1 SGK1 SEPTIN11 GRIA3 FLNB ARHGEF9 PIK3CG AR COL11A1 PRICKLE1 EPC2 PRG4 PLPP3 NEK7 SLC8A1 EXOC8 PLK2 DCBLD2 INVS PHOX2B NR3C2 LRP2 USP13 CEBPD SLC39A10 EXOC6 SREK1IP1 LRRC4C DLC1 AKAP5 NLRP3 FAM13A FRMD4A TIMM21 KCNV1 PPM1H TBK1 GBA3 ADRA2A DAAM1 FNDC3A ABCA1 TKTL2 ZNF281 SMPX SLCO4C1 FABP6 RAD23B SPHKAP MRGPRX1 KLHL4 LRRC30 TTR BMPER MRPL55 TMTC1 PPP1R2C SMIM32 FAM110C PIK3C2G GPC6 ST6GALNAC5 CABLES1 TCAIM GPHN DNAH6 TLCD4 METTL4 TES KIF21A ITGB1 NFASC TBX18 ADAMTS12 RGS7BP IER5L FAM107B ANK1 EPHA7 HPDL TSHZ3 SCN2A SAA1 TBC1D1 XYLT1 CSMD3 ETV1 CYP26A1 MED13L SERINC3 TIPARP NBAS PAM GTF2A1L MTNR1B NAP1L3 FBXO38 B3GNT2 TTLL2 GRIP2 PRG3 ABTB3 OMA1 PDE1C MAPRE2 MAP3K4 LEAP2 ZFAND3 LAPTM5 GLYATL1 SSH2 TRABD2B COL22A1 SH3GL2 ADGRG6 CNTN4 LIF TRIM44 TRPS1 CDC42EP5 JPH1 GZMA ZBTB10 CDH7 LUZP2 ANO10 STMND1 DPH3 KCNH4 NENF AIG1 BDNF C14orf180 USP2 CNOT10 CAPN13 ESR1 ZC3H12A STK26 GFRA1 RANBP3 PAG1 UNC13C VCAM1 NRXN1 GTF2IRD1 ANXA10 PABPC4L FRMD4B RELN NBPF6 SLC35F5 TMTC3 PCDH15 CDCP2 ATP13A4 KLHL31 KLHL32 ATG10 SCTR AHSA1 SELENOT LGR5 STPG2 UCK2 MMP16 ZFPM2 POMP ASB13 SIPA1L3 GOT2 TNFRSF11B MGMT MYOF CRB1 SYNPO2 POU2AF2 BRF2 SOX17 NGF SYNPO2L RASGEF1B UPK1B ZNF407 CCL16 KCNE1 TENM4 CYP2R1 COX7B2 CPAP FAM131B GALNT5 IGF2BP3 PTPRM CD226 GRXCR1 ADD3 TCEAL8 PRMT6 BPGM ARB2A KANK1 CTNNA2 OLIG3 SH3BGRL C1orf226 PSMB5 MAGEB18 PCDH7 NUP35 PACRG RHOU ACTN4 GDNF MECOM ARHGAP22 RIOK1 TENM2 NKX2-6 DAPP1 WNT2 SLC2A9 NBEA COLEC12 SCN5A AUTS2 MDH1 DHX32 UBAC2 MBNL3 TOMM6 BCL10 GLRA1 DOCK9 C11orf58 OR51E2 UFL1 OBI1 BCAT1 PCDH10 CENPU ESD FRZB DCDC2C SOCS6 HTR1F SMAD4 PROK2 B3GALNT1 KLF4 ANK3 WNK1 SPATA13 CPA6 PCLO GABRB2 XPNPEP1 ACSS3 SH3D19 ANXA3 RAP2A PALLD GCN1 FAT3 DIRAS3 UCN3 MKRN2OS MGAT4C PRKACB XPO1 ZNF592 TLL1 THSD7B AGA CCDC125 GMDS KCNAB1 ZNF277 LRIG3 G3BP2 OSBPL6 PON2 ADCY9 GPD2 PPCDC LHX5 COBL TWIST1 NAV3 CD200R1L DPH6 DNAJC1 NFXL1 APLNR COL23A1 MRGPRX4 RNF146 SLC38A4 DUSP26 PBX1 DDX10 LRRCC1 TRABD2A FOXI2 SETMAR APBA2 CCDC33 FSTL5 CREM SMNDC1 SORT1 CCDC3 NUCKS1 ECHDC1 LHFPL6 HIF1A FKBPL SATB1 DAPK1 ZDHHC14 CRYGN POPDC3 TMEFF2 ADH7 BANK1 FAT1 NMUR2 FCRL2 BHLHE41 MAGEB17 STMN2 TP53I11 SMOC2 LYST ARMC2 PTAFR CFAP299 DENND2A OSBPL9 ACO1 FHIT OR2F2 PRKCH DGKB HSPA12A RAI14 RASSF9 TXNDC8 TRAF3IP2 DCUN1D1 CDH6 PKHD1L1 SPSB1 SACK1B ACYP2 RAB12 LRRC55 NDUFS4 SCLT1 TP53AIP1 RALYL GRB14 RSU1 TSSK1B LAMB4 PLXDC2 SLCO3A1 PLG TAF1L MCF2 LDLRAD4 PIGS BATF2 SLC1A1 GRM3 LYPD1 ALOX15B NDST4 ITGA8 RARB PPFIA2 PDE4D NRSN1 PTGIS PKHD1 LIMS2 ATP1B1 CXCL13 HES1 PRDM14 KCTD12 SCN10A NUDT9 CNOT12 TBL1Y DOK6 MYO16 CD47 NEMP2 HNMT IVNS1ABP ZNF385D EPB41L1 HYI TRIM24 MCM9 PTPRT FSCB PIK3C3 TK2 AKAP6 ERICH3 KCNK9 LRIG1 TRAM1L1 RSRP1 BARHL1 TBX5 RBPMS ANK2 ACSL6 SLC34A2 ETFBKMT TEAD1 PTPRD CSMD1 FIBIN MGST2 KCNV2 CPQ TBC1D2 GBE1 NPVF LAMB1 MLIP GALNT7 OVCH1 FIGN SLC48A1 LNX1 CACNB2 RAPGEF6 KCNMA1 TM9SF2 TM4SF20 KCMF1 MC4R ANKFN1 PIK3C2A PLEKHA5 YTHDC2 ST3GAL5 SKAP2 NT5E SLC35F3 OR6M1 DMXL1 TAS2R1 ASAP1 USP25 PPDPFL TACSTD2 STARD3NL CCDC191 YTHDC1 DHX36 SLC37A3 ABCA13 NNMT PTPN23 TPBG SLC6A15 LMO7 CDKN2B KDR BTBD3 UST RALA LRRC7 CNIH3 NUDT12 NMNAT3 HEG1 TP63 UPP2 APLN NALF1 P2RX3 IGFBP3 PTBP2 CGGBP1 ZNF703 PTGR3 CADPS2 CD34 PLAT CRISPLD1 LRP1B ALCAM TMEM200A KCNH7 MBP HDAC9 VWDE FBN1 EPHA3 ZFP57 TM4SF5 B3GALT1 AKAIN1 SGCG INHBA CST7 ID4 ARHGAP32 TACR3 SLC16A9 IFT57 MYC EGLN3 SLN HIVEP2 GPR22 RND3 MMP20 SLC44A1 PPP4R3A SLC19A3 CCDC81 ECT2 MTNR1A ARL4C HSPG2 TSPAN18 GC GPR149 KICS2 WDSUB1 RTRAF SELE ST6GAL1 RAPGEF4 VWC2L SLCO6A1 BIRC3 PCDH18 DEPDC1B SLAMF1 ST6GALNAC2 TAFA2 MS4A5 SDCBP PGBD5 SMARCA1 CYSTM1 RDH14 MAG RDX MTTP CLSTN2 TFAM SDSL DPP10 NCK2 ARL8B FAM241A DUSP5 PCSK1 ITPR2 PABPC5 ASB6 GJB7 TACC1 FREM2 HIP1 KRTAP19-8 AP3B1 MAN2A1 RGMB MTDH SUCLG2 GCA EXPH5 IGSF11 PWWP2A VEPH1 SLC9C2 PDGFD KCTD8 SC5D ZNF385B SERPINA1 ERVFRD-1 LRGUK IL7 ADGRB3 TNS1 CDK20 FABP5 KLHL13 PTK2 POU5F2 SLC24A4 FGF13 SYT1
